Paper: PMC12371027 (part 1 of 3)
Source: Rummagene, which extracts columns of genes from supplementary tables. Genes are given as human symbols even where the study used another organism, and not in the table's order.

Column: 42003_2025_8373_MOESM5_ESM.xlsx-Raw_data-GeneID
Genes (2173): PHIP, MCC, ARHGAP17, BZW1, PUS7, PHB2, KRT3, CHTOP, BRD8, TNIK, THRAP3, DHX38, EWSR1, EIF4B, KRT17, UBA2, COMMD2, KRT6B, C6orf163, SENP2, GAPDH, ZC3HAV1, ZNF281, MAP3K20, KLC1, EFHD2, DOK5, H2BC21, HCFC1, SNW1, COG3, CWF19L2, MPHOSPH6, GMEB2, RPL28, NDRG3, PGAP1, ATIC, RPS11, RNH1, ZC3H11A, INTS12, WDR70, NAA35, ORC3, SND1, SDCBP, ZNF280C, PKP2, HUWE1, PRRC2B, TMPRSS13, RBL1, MSH3, CEBPZ, SMG7, TTC4, RSBN1, LRWD1, PCDHA6, GRK2, EPB41L2, SPAG7, PTK2, RSF1, RB1, ITSN1, DYRK3, KHSRP, USP36, TANC1, ELL, KMT2A, H3-3A, NFKBIE, NAP1L1, ANKRD11, SACK1H, APBB1IP, ESS2, DUT, CYP27B1, ZNF66, DCTN1, SF3A1, FOXC2, HNRNPF, WNK2, PPM1B, BCOR, NUDT5, WWOX, CDC37, CIAPIN1, MPRIP, WAPL, PPM1G, SCYL1, ZEB1, CDCA8, FAM91A1, SEC16A, STAU2, MIDEAS, NAA10, RAN, CCAR2, SERPINA10, SNRNP200, BLM, KRT74, RYR3, PSMD3, RICTOR, ODF2L, ELOVL1, SKA3, CDC6, NEK1, UBAP2L, MCM4, NDUFB5, PARG, DHX9, DENND4C, PGRMC2, UIMC1, CCNT1, CNOT12, CAMSAP1, PLA2G1B, VPS51, UFL1, DEPDC1B, ARHGAP35, SDK1, MSN, PSPC1, EIF4ENIF1, ANXA5, NASP, HMGN3, ADD3, IFT54, CDV3, RPL14, CEP192, ZMYM1, BMS1, ILKAP, SLC1A5, CKB, NVL, IGBP1, DNAJC7, PCBP2, WBP11, DDX27, CDC25C, ZW10, CANX, WDR46, FAT1, API5, CCDC124, EMSY, CUX1, UBA52, ZKSCAN4, RPL7A, PALLD, ENO1, HEATR5B, ARHGAP1, NDE1, DNHD1, CKAP5, GTSE1, RAI14, CNN2, BZW2, RBM34, STMN1, KTN1, NUP160, RAD18, RPLP2, SLC36A4, ABL2, MAPK1IP1L, ARF3, RYR2, MCM3AP, STX5, PAF1, STIM1, NEBL, AFF4, NUCLEOLIN, NOTCH2, ANGEL2, TPI1, RPL10, CMTR1, TRIP12, FBL, HSPA4, RAB3GAP2, NUP62, ARFGAP1, LMAN1, PEX14, NFIA, BTF3, UBE2M, HNRNPUL1, ODAD2, NSDHL, GBF1, RADX, EEF2, CHMP4B, RABGAP1, RPL7L1, SSH3, ARPC1A, AHNAK, CCT4, DNAJC13, UBFD1, CHMP7, DCTN2, YTHDC2, PRCC, TOP1, TCF20, SNRPE, UBXN1, ELOA, ABI1, ZNF142, DACH1, WDR3, SPCS3, SPINDOC, DBN1, KRT4, FTO, NEK9, AAK1, LASP1, ATP2A1, DICER1, GNL3, NOP14, EEF1D, CALM1, POU2F1, NT5DC1, NCK1, EPC2, H2AZ1, SCAF8, PPIL4, CMTR2, MPO, MAP1B, HP1BP3, CFL1, CAPZB, HSD17B10, OBI1, SPDL1, C1orf50, STIP1, USP22, SUMO3, EYA3, ACTC1, RNPS1, ONECUT1, PSIP1, CHD2, RP9, EIF5A, ASCC3, FGD2, CBL, CPS1, SRRT, LZIC, ALG13, GRIK2, UTP14C, TUBB4B, SEC23B, YTHDF1, RGS14, CTC1, TXN, TEAD1, NSFL1C, LYPLA2, MAGED1, POLR2A, DDRGK1, HMGB3, MTA1, NSUN2, SLC6A15, SNX1, LUZP1, TASOR, CXADR, CCDC12, SMCHD1, PLA2G4A, PDIA4, GSTCD, PCNT, PPWD1, ZC3HC1, ZC2HC1A, UPF2, WDR33, RBBP6, ZNF174, AKAP17A, PRRC1, MYH1, GAPVD1, CETN2, DDX5, NCAPH, BCL9, SIX4, KRT6A, FANCI, LRRC59, PPP1R10, SET, RAI1, BEND3, MON2, LAMTOR1, NCBP3, ELAVL1, FLNB, USP19, VIPAS39, C9orf78, ODAD3, DSG2, PDE4D, ME3, NAA11, NAV2, DNAH10, GZMA, SMARCA5, LEMD3, PTPN11, EZR, RAVER1, CASP3, PABPC1, PRPF3, CCP110, SVOPL, GRM3, KIF14, MAPT, DYNC1H1, MLX, TRIP4, CEP350, ADAM12, CPSF7, LIN54, IPO9, RAPGEF6, SNAP29, RANBP2, PYM1, PNISR, BRD9, AARS1, UBA3, RPS3A, AGTR1, PSMC3, ZNF184, IQCB1, CAPN5, SEC22A, ZNF687, PPP6R2, NSD3, PMS1, ARK2N, DIS3L, WASHC2C, PFDN2, GTPBP1, NUCKS1, RPL5, EIF4H, PEAK1, DDX52, RPS15A, TLK1, SCAF4, SEC24A, PSMD7, OSBPL8, MCM7, SLC4A7, ATF3, DIDO1, MAD1L1, NFAT5, RAB3GAP1, RCC2, ILF3, USO1, NUDC, PTMA, NCAPG, RPL9, RANBP1, ZNF146, ADAMTS2, XRCC5, ANKRD27, NOP56, SNX6, SEPTIN7, PTPN12, CHD1, SUCO, ABCF3, LMNB1, PPP6R1, PLEKHH3, TAF1, WDR43, PFN1, POLD3, PDCL, TNRC6B, H3-7, KPNA6, DNTTIP2, ZNF485, CLK3, PRP4K, DNAJC12, AKAP12, RPL13A, FUS, CCDC112, IGF2BP3, PSMD8, CTTNBP2NL, ZNF503, RPL19, NUFIP2, FDPS, KATNA1, RBM15, POLA2, ALDOA, NFKB1, KRT10, FUBP1, JMJD1C, GTF3C4, TRIO, UNK, UBIAD1, ZNF768, PRRC2A, PSMD2, PTPN23, ZCCHC3, NEFH, CEP55, ALYREF, CARMIL1, BRIP1, SNRPD3, TOM1, PDLIM5, ABCA4, NT5DC2, FMR1, MAP7D1, CARD14, XRN1, SPAG5, PCMT1, CTRL, FOXK1, DYNC1LI1, RPL27A, ZNF148, NOSIP, LTV1, PRPS2, ZCCHC17, TBC1D15, SHC1, PNN, XPO1, KRT19, ATP7B, INCENP, TSPY4, TLN2, WDR12, PAPSS1, EIF3J, IPO11, DDX10, WBP4, DHX36, HOGA1, SNCA, NUDCD2, RUFY3, CORO1B, DCP1B, BAG5, C12orf60, TGM6, PRKD3, POLD1, CMYA5, RBM25, HNRNPH1, UPF3B, UNC5B, ACTN1, FAM53C, ATXN2L, ACLY, FAM135A, KDM5A, PPP1R2, AASDHPPT, BCL11A, NRBF2, TBL3, SCAF1, HDAC1, LARS1, ESYT2, BCLAF1, STK3, EPRS1, CMSS1, AP3B1, CUBN, CEP170, EIF3E, SUPT5H, ELF2, GPATCH4, RAVER2, EIF4A2, NANS, STXBP3, STRN3, DDX41, REXO4, HSP90AB1, DDX18, NOL8, GIT1, UTP3, NPM1, NIFK, DNAJB4, CD2AP, WDR5, TRIM28, FREM1, USP10, PSMD4, SNPH, SAP130, ALDH3A2, ARHGEF18, RAB11FIP1, USP16, DDX24, AOAH, USP15, CA2, RPS20, CSTPP1, MCM6, MARK1, SMC4, CNN3, DPY30, MIA3, H1-10, SMARCC1, PTPN21, RBM20, GTF2F2, ANP32E, TPD52, CTTN, NONO, MCRIP1, POM121C, ZNF195, DNAJC9, NR3C1, RPL13, COIL, ATXN2, AATF, UVSSA, UBE2V1, CRK, RPS5, MT1X, DLG1, ELAC2, TAOK3, CRKL, SLX9, COPB2, RPL8, PADI3, GTF3C1, ZBTB10, SRPK2, GTPBP4, KHDRBS1, STAM2, EFHC2, PHKA1, RPS23, MAPK6, RPL34, N4BP3, KRT18, CDC5L, RAB11FIP5, SUDS3, EPB41, CSTF2, GATAD2B, GTF2IRD2B, PICALM, HYOU1, RPL30, KIDINS220, TJP1, PAK2, MTHFD1, SCYL2, GTF2I, LEO1, CSK, CYFIP2, ZMAT2, GTF2F1, VAPB, EMD, POGZ, XRCC6, THUMPD1, SENP1, RPF2, ACTL7A, EIF3G, PON3, PRPF8, EIF3D, CLASP2, CPSF3, MDC1, DIP2B, HNRNPU, GSPT2, NEXN, PTPRT, CNP, MICAL3, PQBP1, PLEC, CDC23, ELOC, NCOA7, DDX31, CRTC1, AHCTF1, PIH1D1, OSBP, TEX10, PLXNA4, ANAPC4, LSM4, MEPCE, CNOT1, HDDC2, PLS3, TAF1L, WARS1, DLGAP5, GTF3C5, SARNP, CHEK2, PAPOLA, TIMELESS, FARSA, RAB10, RPA1, CKAP2, PYGL, HMBS, PCF11, LRSAM1, OFD1, ETF1, NNMT, KIAA1671, ABCD3, KLKB1, HSF2, GRM6, DDX55, IWS1, NPAS3, IPO4, RCAN3, DDX20, EPN3, SURF4, UBE2O, PPP2R5D, CDK11A, SUGP2, SYMPK, OXSR1, YTHDC1, RAB35, R3HCC1L, SMG6, ASCC2, GPC2, CEP250, NAA15, DFFA, HNRNPUL2, EFTUD2, XDH, KIF7, PLEKHA1, DIS3, OTUB2, C1orf52, KATNAL1, MRTFB, MECP2, EXOSC10, GART, TBC1D10B, ESF1, DNAJC17, YWHAZ, HAUS2, MOB1B, TSLIG3A, RPL12, CAD, TFIP11, RMP64, KRT9, RRBP1, SPRR1B, PHF10, GTF2A1, LRRC40, ARHGEF16, TTI1, CTNNBL1, TRAK1, NBEA, YARS1, DOCK7, PIK3C2A, PBK, CHML, CBX8, PRRC2C, G3BP2, DDX1, DNAJB1, DIAPH2, DDX6, EIF3F, CDK1, RFK, RPS10, TCP1, SPTBN1, HLCS, CYP2R1, SERPINA2, MCM5, SRP54, TAGLN2, AIMP2, QKI, GTF3C3, FLNA, RPL23A, CC2D1A, ZYX, ARFIP1, GAP43, NHLRC2, ATAD2B, PCNP, TRIM25, RPL36AL, SLC25A6, PIP4K2C, MIER1, IPO7, SLC16A1, VDAC2, ARAF, CCDC43, VPS72, PUM2, MYT1L, TNIP1, SPATS2L, RSBN1L, CBX2, HSPH1, JUP, NDRG1, GGA3, NAV1, CHERP, ASPM, MTMR6, SSB, RIPK2, CHAMP1, KANK2, RBM17, IGF2BP2, RPL22, KIAA0586, RPS2, TUBB, ZBTB9, CDCA2, HMGB1, OSBPL6, COPB1, RAPH1, RPL35, NFRKB, SECISBP2, UBAP1, EIF4G3, RPAP2, EP400, LARP1B, SRP68, AVEN, MYO18B, XAB2, MSTO1, PDE11A, PSRC1, SEC31A, CEP131, RPA2, ATP1A1, UTP14A, ZKSCAN8, GPHN, USP8, PXN, MPP1, NUP107, RIC8A, RRP12, RPL21, LRCH2, LUC7L2, FKBP4, HELLS, TOPAZ1, TUBA1C, IGF2R, PAXBP1, KRT16, ACTB, RBM33, NUP155, SNAP47, BAZ2B, PSMC2, LDHA, TAF9, RAD50, RTCB, RPL31, YBX1, CDC73, RPL23, RBM12, RO60, DHX57, SRRM2, FXR1, COPA, CWC15, STK38, ARHGAP5, CHMP5, PRPF31, DPYSL2, UNC45A, RNF169, SRSF5, SYF2, DYNC1LI2, CORO1C, DCP1A, TAB2, IGF2BP1, WASF3, SYAP1, MOV10, PDIA3, RANGAP1, AMOTL1, ECHDC1, CCNK, RPL11, SEC23IP, VCL, MYBBP1A, EML4, HAUS4, TCOF1, YLPM1, TSC1, BUD13, GCFC2, KIF4A, PFKP, ANKRD17, PRSS1, BICRAL, VCP, TARS1, BAG3, SMARCAD1, KIF2A, VWA8, HACD3, ECPAS, CRNKL1, MTMR1, STBD1, TTN, DNM2, GAK, CHORDC1, YY1, PFKL, CTIF, PAGE5, BOD1L1, DHODH, BPNT1, VBP1, TPM4, YEATS2, CCAR1, ABCF1, DNAH3, XPNPEP3, RNASEH2A, DNAJC8, BSDC1, BBX, DNAAF2, HSPA14, PACSIN2, H2AC25, CPA6, ZNF652, DDX17, HNRNPM, DKC1, SMARCA1, BUD31, SRPRA, PDCD5, APBB3, SH3D19, PDAP1, WDR36, OSBPL11, KIF13A, ARID3B, EPB41L5, RPS14, TKT, RPS8, COPS4, DCTN4, TLE3, TRMT5, PSME3IP1, ZC3H15, SRPK1, STRN, PCBP1, GRM2, KIF23, ZNF362, H4C1, N4BP1, TLK2, TNRC6A, SUMO2, RCOR1, SP140L, RTN4, BCCIP, NLRP10, MAPK8IP3, MAP4K4, PCM1, FAM114A2, RHEB, ZAR1, USP24, WAC, ZFR, H3C15, SF3B2, STAT1, TBC1D4, DDX19B, PIAS2, NSRP1, DOT1L, SYNE2, PDCL3, TAF15, PUF60, PTBP2, MTA2, STAT3, NAT10, ELP1, TARDBP, FIP1L1, PALS1, UPF1, PTPN13, CEP97, TLN1, AMOT, H2AC20, KCNH3, COPS3, FNBP4, HDAC6, CDC42BPG, TBC1D5, SYNE1, UBAP2, ZNF598, STK24, BUB1B, NEFM, ARID1B, CAMK1, RNF214, MAP1S, MLF1, TP53BP2, SPTAN1, TTC1, SORCS1, ATP6V1H, PA2G4, SBNO2, FAM50A, ACBD3, HEATR5A, COPS5, RNASEH2B, SCRIB, NAA30, TMPO, ZNF569, AP1G1, AGTPBP1, SNRPB, POP1, ECD, CTNNA1, CABLES1, MCCC2, LIG3, MGA, ACACA, CWF19L1, SH3KBP1, UCP3, ENO3, PAN2, DHX15, KIN, KIF18B, HS1BP3, KIF21A, DNMBP, RPS16, MAX, RPAP3, COMMD4, SAFB2, SH3BP5L, CAPRIN1, MARCKSL1, TANGO6, SNRPC, ALB, CALD1, NUMBL, SRFBP1, VIRMA, SLAIN1, ARID1A, HERC6, NLRC4, SPC24, MOCS2, AAMDC, RPSA, PRMT7, OCRL, FEN1, ANK3, AGFG1, SERBP1, SENP3, TSR1, USP14, BICD2, ESYT1, DNM1L, RSRC2, LIG1, INTS3, HMCN2, SUGP1, HLTF, TOP2B, RPL4, PATL1, DNMT1, GPN1, CDC42BPB, KIF5B, STAM, HGS, PDLIM4, CHD8, KRI1, RPL6, PPP1CC, DVL2, HIP1R, TMEM209, ENAH, PDS5A, HEATR1, SEPTIN9, LBR, SMARCE1, RACK1, PFAS, RPLP0, HDGFL2, GAB1, PMS2, ARCN1, G6PD, HNRNPA3, EFHD1, RIOK1, SEPTIN11, HMG20B, MYH9, ZC3HAV1L, APBB1, CREBBP, ZBTB35, LRRFIP1, FXR2, CHD7, VCPIP1, SHANK1, IK, MYO6, DDX50, ITGAM, CUL5, VARS1, SNX4, IFT27, HNRNPK, RBM39, ATRX, CHAF1B, WNK3, CIP2A, ZFYVE9, DENR, FAM76B, GPI, RPL18, NEFL, EXOC3, NEMF, ZNF8, CHMP2B, MOB3A, EIF3B, HTATSF1, MSH6, CSDE1, ZC3H7A, UQCRC2, ZHX3, CTR9, THOC2, PSMD1, PIK3CG, AASDH, RFC4, TMA7, HNRNPR, NUP50, EPN2, RGS3, CFDP1, AIP, SDAD1, KPNB1, USP28, ANKRD45, DHX8, SNED1, RPS27, MTREX, CAST, CAP1, TNKS2, SMARCC2, RFX5, ATG3, UBN2, NANP, ANK2, RABGAP1L, SURF6, ZKSCAN7, LIMD1, IFIT5, MAP1A, CKAP4, PIP4K2A, ZBTB33, QSER1, PPP2R2D, CLCC1, TMOD3, PPP1R8, TACC3, SNRPA1, BAZ1B, DHX29, UBXN7, PPP1R37, EPS15L1, PACS1, NELFE, GRIA1, GPRIN1, ZC3H14, TRIM24, EIF4G1, POLK, RRP1B, KNOP1, TWF2, HAT1, HRNR, CAMSAP2, SNX9, PRDX2, TTC28, ACAP2, CCDC6, MRPL28, IL6ST, SENP7, MAP7D2, MAP4K5, GLRX3, CCT8, RBM10, ANXA6, PASK, CPSF6, MFAP1, SMNDC1, PCCA, ZNF655, IPO8, SYK, BRF1, NOLC1, DIAPH1, UBA1, GMPS, PLIN3, EEF1G, FASN, BCAS3, SNRPD1, HNRNPA2B1, RC3H2, UTRN, PPP6R3, BCAS2, STEEP1, DRG2, KDM2A, TOP2A, PHAX, PPAT, ARID3A, OSBPL9, SUPT16H, NUMB, ABCF2, SF3B3, SNAP23, SHARPIN, RARG, PGAM1, DDX39A, RPS9, CLU, NOP53, NUP93, PPP1R12A, TTC33, MCAT, STK10, MCCC1, RBM28, DVL3, SALL1, NSF, SART3, MICALL1, ANKRD30A, KIF11, PPHLN1, BRD2, KLC2, NOPCHAP1, ENSA, APC, TRIM37, EEF1B2, RANBP9, YTHDF2, PPIA, NOP2, TOMM40, LRBA, ZCCHC8, SUGT1, KNL1, LARP1, PLS1, PARP1, BPTF, UBTF, COPZ1, TRA2B, ACACB, MTLN, PRR14L, SLX4, SMARCA4, EHMT1, C1orf226, ITPRID2, CASS4, FLG2, GTF2E2, FHOD1, ZNF638, DDX19A, RPL24, THOC3, YTHDF3, METTL14, SART1, CORO7, EDF1, ADNP, RPRD2, FBXO24, IPMK, COPG1, NCOR1, CDC27, FLYWCH2, MTTP, DHX16, EIF2S2, PSMD12, RPS25, YWHAH, SYNJ1, MYCBP2, CAND1, MAP4, C1orf35, R3HDM1, FHL1, TAF2, CGN, AFTPH, LDHB, LUC7L3, CUL3, ZKSCAN3, EIF3CL, TUBB2A, ARID4B, RHOA, RTEL1, APOB, NUDT21, SCAF11, EIF3M, TAF3, BYSL, VRK2, VAT1, STK33, TUBA3C, EIF3L, CD300LF, MYL12B, EDC4, REPS1, PALM2AKAP2, KIAA1143, BRAP, ZNF629, ZKSCAN1, RPS27L, SCRN3, ARGLU1, HSP90AA1, KDM6B, ERCC6L, WDFY1, GPRASP2, TRMT11, ZNF143, PPID, ADD1, KDELR2, TUT4, HEBP1, MRE11, PCARE, SRGAP2C, ATP5F1A, GOLGA5, EIF2S3, PC, H1-4, PHACTR4, CCDC160, EEF1A1, SNX5, SCFD1, USP38, GPATCH11, NKAPD1, DRC1, NOL10, AP3D1, TES, PPIP5K2, TUBA1B, MIEN1, PSMC4, CLMN, SUPV3L1, TAF6, TPD52L2, AKAP8, SLK, COMMD8, CTCF, GABPA, IFT46, PRPF4, MYSM1, CBS, EIF4A1, ZNF512B, MRTFA, EXOSC9, CCT2, SLMAP, CUL4B, GON4L, KRT84, POP4, NOC3L, MBD3, NIBAN2, NOL11, GGA1, PEA15, DAAM1, NPAT, MS4A7, CTNND1, RTRAF, FARSB, TMF1, IRF2BP2, RGPD8, SMC2, CACUL1, MTDH, GEMIN4, EHBP1, INPP5F, NR2C1, SMAP1, CDC42BPA, SRP72, EIF5B, STT3A, KDM3B, EIF5, SRBD1, ERC1, HEXIM1, SIN3B, STRN4, DES, CLIC1, RFX1, RBM19, FKBP3, TP53BP1, SLC25A5, NACC1, USP42, PRDX1, FLAD1, CDKAL1, GNL2, MAP7D3, SRSF11, RABL3, HMCES, PTBP1, PDLIM1, VASP, TNPO2, PHF3, HNRNPC, DYRK2, RPS26, RBMX, EIF3A, EXOC4, RPL29, VAMP3, GCN1, MCM3, BRCA2, GPALPP1, NOC2L, NSD2, CEP43, MYH7B, CDK2, DHX37, CCDC22, PPA1, DGCR8, USP47, SLC3A2, NIPBL, TJP2, LRCH3, TLE4, NCOA6, CLMP, ZC3H4, PRKAR2A, ZNF136, MPHOSPH10, STRBP, TXLNG, ACOT7, JMY, OR2T1, DLG4, ZMYND8, TOR1AIP1, AHCY, NAP1L4, MYO1B, DRG1, RARS1, GIGYF2, YAP1, UCHL5, RPS24, ASNS, SON, ATP2A2, CHAF1A, MIF, RUVBL1, CDK12, TRIR, DDX42, DRAP1, NMT1, NUP153, PPP4R3B, CCT7, ANXA2, IST1, CENPB, LCP1, STX16, PPP4R3A, HAUS6, CCDC25, MATR3, GSPT1, ZNF622, MAVS, SH3PXD2B, SSRP1, DIAPH3, COPG2, POLR2H, BROX, HOXD13, SUMO1, RALYL, SYNCRIP, SPTBN2, KRT2, DDX49, KAT6B, BRIX1, TXNL1, MAPRE1, HNRNPD, MAGED2, RSL1D1, TFCP2, MTMR11, RABL6, VDAC3, RRP15, LSM2, CPSF2, CCDC85C, CYLD, FTSJ3, DNMT3A, GOLGA2, GSE1, GEMIN5, ENTR1, PRSS3, ARMC9, CCT6A, NME2, TBCE, USP5, FBXO30, PRKDC, SCYL3, PAGE2B, MASTL, GOLGA3, TXNDC9, NUMA1, MACROH2A2, INTS13, SPART, INF2, DCD, SIRT3, EPB41L3, MEF2D, URB1, MAZ, ZRANB2, RPS7, VIM, NKRF, SETD2, CCDC174, NUP98, MOV10L1, NUP88, TLE1, PLEKHA5, RPL15, ALKBH5, XIAP, INTS9, EIF4G2, BRD4, H3C1, EPB41L1, TPR, PADI1, NEDD4L, AKAP11, SPAG9, RBM27, TCERG1, GEN1, LARP4, RPL32, PIK3C2B, RANBP3L, EIF2AK2, KRT1, YKT6, SH3GL1, IL12B, XRN2, CLASP1, TOMM34, MAPRE2, PAK4, SWAP70, PHRF1, HMGN2, RIPK1, ANKDD1B, ABLIM1, IFT74, RFC1, TRIM33, GRSF1, PRDX6, DST, COPS7B, RHOF, MAP3K4, TOPBP1, GCC1, WDHD1, STRAP, STAU1, UBR4, SHTN1, CLTC, CIZ1, HMGA1, RPS12, USP7, CACTIN, TSNAX, KLHL10, SLU7, PRUNE1, RNF113A, MYOM3, HSPA8, RAD21, U2AF2, HSP90B1, STAMBP, PSMG1, SFSWAP, AFDN, POLDIP3, ORC2, FAM120A, ANKRD52, EIF2A, TDRD3, ANKLE2, CDK5RAP3, NUP205, OGA, YWHAQ, NAA50, DDX23, CCDC138, RPS3, PAIP1, ANKHD1, NEK4, AHSA1, MTIF2, PPME1, DOCK11, TFDP2, TWF1, RPL7, STK4, FAM193A, CDK13, BTAF1, RREB1, ICE2, HDGF, NBN, TTF2, DYNLRB1, ARHGEF12, PML, GULP1, PKDREJ, LSG1, PHC1, HM13, TAF7, RPS4X, SPEN, TBCB, TJP3, NUP133, ABCE1, TRIM4, NELFA, PRMT9, RPL26, CDC40, DDX21, NPR2, ITPK1, FNDC3A, DXO, GOLPH3, HSPA1B, IRAK1, NME1, XPO5, ZBTB21, U2SURP, GATAD2A, NOP58, S100A11, TASOR2, SCML2, ZC3H13, PDS5B, ZNF384, RUFY1, CENPV, SAP30BP, PHGDH, PCYT1A, SAFB, SIN3A, ZNF512, SRSF9, NFX1, TMEM39B, BCR, TFAP2B, NUCB2, RP1, ZNF292, PES1, CHD3, KIF1B, RPL27, BRWD1, HNRNPDL, AKAP13, AXIN1, SOS1, BSN, PTK6, HELZ, ARID2, MTR, SNAPC3, TRMT1L, WIPI2, COL3A1, TP53, CFAP36, ATG4C, CCDC50, NUDT2, DMAP1, OGFR, TMX1, RTF1, RRS1, CENPC, LPP, SUB1, GCOM1, ADAR, EHD4, EPN1, DDX46, EGLN1, PRDX4, IARS2, PINX1, DPYSL4, P4HB, CLINT1, LSM14A, ELP4, CWC22, AKAP1, NEMP1, MPHOSPH8, PAICS, STAT2, AKAP9, AUP1, POLA1, DNA2, CSTF2T, NPLOC4, G3BP1, HBS1L, CTPS1, LARP4B, RNF25, ARHGAP21, PBRM1, CHD6, PDCD6IP, EIF3C, RGPD1, TPX2, AFG2A, SETDB1, TTK, EPS15, IRS4, FOXM1, HNRNPL, CHD4, ERBIN, PHF6, SF3B1, ANKRD28, ZNF121, TUT7, GTF2E1, NACA, PRMT1, SBNO1, MSH2, LSM14B, PSME3, IRF2BP1, JPT1, TOM1L2, DDX3X, CCNB1, CACYBP, MYO18A, TUFM, VPS25, RASAL2, HDLBP, IPO5, SLC4A1AP, ATP6V1A, JUN, TRMT6, HSPA5, CBX3, SRSF7, HSPA9, SAMHD1, SIPA1L2, LIMA1, SFPQ, ACSL3, TRABD2B, SF1, TAF9B, EDC3, ATM, HNRNPAB, GIT2, RPL3, DDX39B, RRM2, ADAMTS14, MED1, ANKFY1, AHCYL1, COPRS, HAUS8, CBLB, LMO7, LARP7, FKBP15, PRR12, TIPRL, PSAP, TATDN2, N4BP2, MYPN, KPNA3, WASL, CDC123, SLTM, HMG20A, CPNE3, UBXN4, PPFIA1, SQSTM1, NCOA3, DSP, CNOT4, BAZ1A, PKN2, GLMN, ANLN, BAZ2A, HMGXB4, GPKOW, DCP2, PCCB, MARCKS, PALD1, MKI67, PKM, LYPLAL1, OLA1, H1-2, RANBP3, RBM6, EFR3A, KRT5, SEPTIN14, PDE2A, WRNIP1, CWC27, RPS15, ZFYVE16, TBK1, CRTC2, H2AC21, RTN1, MTERF3, ANKRD50, TUBA4B, AP2B1, ZMIZ2, RIF1, RBM14, REPIN1, SEC24B, BRAF, RDX, ANKS1A, ZNF318, HSPD1, SNRPD2, NCOA2, COG1, RPS6, SUPT6H, KIF5A, RPL18A, RINT1, HNRNPA1, GLYR1, MYL6, FAM193B, SMCR8, SRSF6, TOX4, CSE1L, PRIM2, HABP4, PABPC4, KEAP1, PRPF40A, CCT5, UFD1, ATG2B, BOP1, AKT1S1, RPL35A, FUBP3, XPC, NUP214, RBM26, PGK1, ZNF207, ZC3H18, WIZ, PPP1R14B, KRT14, MYO1E, INTS4, ACIN1, GORASP2, NTMT1, FOXK2, ITGBL1, PLRG1, WDR44, NAF1, SRRM1, EBNA1BP2, DBNL, NT5C1B, STAG2, RPS6KA4, FERMT2, FNDC4, GIPC1, SNX2, PFDN6, BLTP2, YWHAE

Column: 42003_2025_8373_MOESM5_ESM.xlsx-Control_adjust_NSAF_analysis-GeneID
Genes (873): ZCCHC8, HMGN2, PDAP1, NT5C1B, SFPQ, RNPS1, PPWD1, FAM193A, RPA2, RGPD1, PRPF3, SNRPD1, RAN, PPP6R1, SETDB1, APBB1, TAF7, RBM33, ENO1, DDX42, CLINT1, NOP58, IPO9, USP24, FLAD1, ARHGEF12, SLC25A5, SKA3, FREM1, EIF3D, KIAA1143, BMS1, MCAT, NUP50, QSER1, RPL7, DEPDC1B, EEF1G, TRIM28, STAT1, MACROH2A2, SURF4, PNISR, CCP110, MCM6, USP38, ATG2B, DST, PCNT, RPS15A, IPO4, EIF3A, ANKRD17, HSF2, KRT3, PCBP1, HNRNPA2B1, RPL11, LARP1, BRIX1, TNRC6A, ANKRD28, LDHA, PEX14, FERMT2, IGF2BP1, VBP1, SMG7, NUCKS1, APBB3, RPL34, COIL, PRPF40A, SEC24A, SQSTM1, TBCE, GPKOW, HNRNPUL1, GPRIN1, DACH1, MAGED2, H3C15, ZBTB33, HNRNPF, ZC3H18, RPL36AL, DDX18, ALDOA, UBAP2, CHORDC1, SEC22A, SLK, EIF3E, XRN2, SMAP1, BAZ2A, FMR1, MCCC1, EIF4ENIF1, AKAP8, ZC3H14, NEK9, SNRPA1, GRM2, PARP1, DRG1, MCC, RBM20, RPL13A, TTC28, KRT18, SEC24B, H1-2, RBMX, DVL3, SF3A1, YAP1, PRRC2A, DYNC1LI1, SLC36A4, RYR3, ZNF384, OFD1, SNX1, STRAP, ZNF655, PDCD6IP, RBM27, PRSS3, KIF23, TOP2A, NFX1, UVSSA, EIF4G3, RPS26, RPL5, PAK4, HNRNPA1, PICALM, ABCF1, UBE2M, SUPT16H, RPL13, OTUB2, CPSF7, LYPLA2, HSP90B1, CHERP, DYRK3, SUMO1, NLRP10, KRT4, RCC2, TTN, RPRD2, CWC15, ZNF598, RPL18A, ANK3, VARS1, RPS14, HAT1, RPL31, POM121C, CACTIN, RBM15, RPL27, RPL18, MCM3AP, SENP2, DNTTIP2, SNX2, DYNLRB1, RPL15, BLTP2, IRAK1, SYNCRIP, SRSF11, ACIN1, NCAPH, DCTN1, CHAMP1, GLMN, HMG20B, H2AC20, RSF1, CCT6A, RBM14, DCP1A, FAM50A, RUFY1, WDR36, HNRNPL, RPL35A, SDAD1, RPS27, AASDHPPT, ALYREF, CSE1L, ACLY, YEATS2, RPL4, ORC2, NOTCH2, RAI1, PCCA, YTHDC1, CTTN, PAICS, MTREX, TBC1D5, TJP2, PCARE, RBM26, TMPO, RICTOR, PHF3, RSL1D1, NEMP1, SRRM2, SRP54, MAP1B, IARS2, RPLP0, CANX, C1orf35, IGF2BP2, HNRNPD, BEND3, UBE2O, RBBP6, YWHAE, ACACB, PPP1CC, CD300LF, SRBD1, LBR, HNRNPU, TSNAX, TFIP11, NUMA1, NAA30, NAP1L1, APC, ADAMTS14, CDK13, TASOR, THOC2, BTF3, CENPB, YWHAQ, ATXN2, PKP2, MAPRE1, MYOM3, NUCLEOLIN, CDK12, MYBBP1A, ABLIM1, EIF5B, SPRR1B, PPHLN1, MCCC2, VIM, ATRX, PCBP2, IK, TPD52L2, ATP2A2, ITGBL1, ZC3H4, RPS5, EPB41L3, FTSJ3, RAB3GAP1, RGPD8, TCOF1, LARP4, ZFYVE16, SIPA1L2, PRP4K, TRIM37, GTF2E2, CEP350, DIP2B, PSPC1, RPL3, MAP7D3, LMNB1, YTHDF3, DDX1, CWF19L2, MAZ, RPL27A, NUP88, RPL32, XRCC6, EIF4G1, RPL24, IL12B, SNAP29, ZNF280C, TOX4, AKAP11, UFL1, TPR, CENPV, SF1, ANKRD27, DRC1, RPS7, SRP68, PRPS2, SRRM1, CACYBP, RADX, HNRNPM, TTK, NACA, RPS24, PTPN13, RPS4X, ESS2, NAF1, YWHAZ, EMD, PES1, SLC3A2, VIRMA, RSBN1L, NASP, ENTR1, STAU2, DENND4C, WIPI2, PPP4R3A, PATL1, CDC37, SF3B2, FXR1, H3-7, DOCK7, PA2G4, SUGP1, EIF3F, TUBA1B, KHDRBS1, HSPA9, CLASP2, AOAH, GCN1, PCCB, ZBTB9, CHMP2B, ENSA, GPATCH4, TBC1D4, CD2AP, GAP43, SORCS1, AHNAK, RPL8, PRMT7, SNW1, PAPOLA, PLA2G4A, YTHDF2, GIGYF2, TGM6, HSPA14, NUP214, FKBP4, FASN, INTS12, CDV3, COPB2, KRT2, PRDX6, H4C1, SRPK2, PRUNE1, RPL26, GTF3C1, SON, COMMD4, TAF2, PTPN23, THRAP3, GPI, RPS16, CPSF3, SND1, PCM1, SBNO2, DXO, ESYT1, RPL22, WASHC2C, KRT1, GAPVD1, MTHFD1, FAM135A, LIMA1, GAPDH, MIA3, SERBP1, HBS1L, ELAVL1, YWHAH, RPL35, KPNB1, SF3B1, CCDC85C, PSMD1, CTRL, PRMT1, RBM10, CSTPP1, PSRC1, ECD, CDC73, HSPD1, DNAJC13, ATXN2L, BCL11A, RP9, KIF5A, NUP160, RPS6, GAB1, ANKS1A, RPF2, KRT74, CAD, TUBB4B, STRN4, ZNF142, RPL10, PNN, HSPA1B, PRRC2C, MCM7, AFDN, NUFIP2, TRA2B, HDAC1, ELP4, NUP155, CIP2A, RANGAP1, RPS15, SART3, TAF1L, HNRNPC, EPB41, SDK1, CPSF6, VDAC3, WDR33, SUGP2, ATP5F1A, MYO18B, JUP, CLASP1, SURF6, H1-4, MTLN, EXOSC10, ANAPC4, SCRIB, YBX1, ANKRD45, ANKHD1, ATM, NSDHL, CEP250, JMJD1C, EIF3CL, PPP2R5D, ZMYM1, SLC4A7, USP36, MRTFB, HLTF, GRIK2, NAA15, KRT9, PAGE5, RRP12, TIPRL, BRWD1, DDX39A, ACACA, WDR43, KANK2, TARDBP, ZNF66, AP3D1, DHX9, BRD4, KDM3B, AHCTF1, TCERG1, RPL7L1, HACD3, ODAD3, KRT6A, ACTL7A, HTATSF1, SLC16A1, UNC45A, DNMBP, LSM14A, USP15, CPS1, ACTB, CORO1C, DIS3L, NUP205, CPSF2, TOMM40, DIDO1, PC, RGS3, AKAP12, KLKB1, AHCY, RPS3A, CNOT12, ZYX, CALD1, RHOA, FAM120A, MFAP1, WAPL, KRT10, PHRF1, TBC1D15, PCF11, KEAP1, SETD2, CENPC, PPP1R10, KRT16, GEMIN4, NONO, ILF3, GEMIN5, UBAP2L, NOP53, HLCS, POLD1, NPM1, YLPM1, GTF3C4, USP10, SPAG5, CCNK, PSMG1, BAZ1A, WDR5, RPL9, CNN3, MDC1, BRCA2, RPS9, PLS3, PLIN3, STEEP1, RPS3, GPRASP2, BCR, WDR12, ABCE1, RIF1, PGRMC2, RPL28, SVOPL, KNOP1, CSTF2, TUBB, SUGT1, KRI1, IGF2BP3, ECPAS, SEC23B, DHX29, GEN1, ARGLU1, PPP2R2D, TUBA4B, HSP90AB1, PSMD4, GZMA, CHD7, FUS, RRP15, KNL1, OBI1, ZNF638, XAB2, DLGAP5, MAP3K4, EEF1A1, EIF4A1, WRNIP1, TXN, PXN, ZCCHC17, TUBA1C, G3BP1, ANKDD1B, TJP1, CCT8, ALB, EIF3G, DDX3X, RBM28, EIF4G2, ZNF318, FHL1, AKAP1, CEP170, UBA52, PLA2G1B, CORO1B, PTBP1, BRAP, STT3A, ADAR, UQCRC2, RBM39, CHD4, CAMSAP2, TLN1, PPP6R3, BCLAF1, KHSRP, FLG2, VCPIP1, SLC1A5, XPO1, UCP3, EPRS1, NUP107, LRBA, DCD, H2BC21, ARCN1, ADAMTS2, USP7, LUC7L2, HAUS2, HNRNPA3, ERCC6L, SUMO2, NT5DC2, U2AF2, AMOT, DSP, ERBIN, POLR2H, DDX46, LTV1, KIDINS220, H3C1, CAND1, HEATR1, CNOT1, EIF5, TKT, PKM, PUS7, H1-10, RBM25, PCNP, XRCC5, KIF11, DHX15, RPS11, FXR2, KMT2A, WARS1, EFHD2, RPL7A, RNH1, BAZ1B, RARS1, PPFIA1, ZC3H11A, ZC3HAV1, PHF6, NMT1, ESF1, LUC7L3, HSPA8, CHD1, ACOT7, TXNL1, COPB1, CYP2R1, SAFB, NUP133, CLTC, MLF1, SNAP47, PPIL4, TCP1, VDAC2, CTPS1, HDLBP, GNL2, MKI67, SEC16A, NAP1L4, XRN1, RPS27L, RPL14, STMN1, TP53, HAUS6, H2AC25, FUBP1, RPLP2, KIF4A, SAFB2, NUP98, IPO7, HMGXB4, ADNP, DDX21, PHAX, RUVBL1, EPB41L2, PRKDC, LEMD3, FAM193B, DDX20, HSD17B10, SNRPE, NOP56, DHODH, RPL12, NOC3L, CCT7, STAT3, ARID3B, MATR3, HNRNPK, PMS1, CCDC138, PUF60, PLEKHA5, LARP1B, PDLIM5, TANC1, PTK6, EIF4B, RPL21, DNAH10, EIF2AK2, SMARCA5, BCOR, RPS2, CAP1, MSH6, RANBP3, SCML2, LDHB, IRS4, RANBP2, RPS23, FAM53C, ZKSCAN7, NOLC1, CEBPZ, LIMD1, RDX, NUP153, TSPY4, FBXO24, DNAH3, POLDIP3, ARID3A, DSG2, MT1X, RPS20, CIAPIN1, KRT6B, U2SURP, NAT10, DDX17, MAPRE2, SRSF7, CPA6, GART, CA2, RPS8, RPL23, FLNA, MAP4, TMEM209, DVL2, PRSS1, EEF2, ZFR, GTF2A1, HNRNPH1, PRPF8, HSPA4, HNRNPR, SIN3B, TRIR, DDX5, CRKL, MRE11, TAGLN2, CEP131, ASNS, MAGED1, GIT1, SPEN, DHX36, HUWE1, HCFC1, TUFM, KRT5, MGA, FBL, DDX10, DNHD1, HRNR, AIMP2, RPL19, SEC31A, PDE4D, ASCC3, RAB11FIP5, RAB10, C12orf60, COPG2, RPL29, FUBP3, CDC123, SH3PXD2B, GTSE1, GTF3C3, RPL6, SNRNP200, TBL3, GPC2, CRK, H3-3A, SLC25A6, DIS3, SPART, KRT14, ALG13, NEDD4L, HSP90AA1, CKAP5, COL3A1, CSDE1, PHB2, GIT2, UBR4, BICRAL, RACK1, KDELR2, WWOX, PRRC2B, ZNF569, MAP4K4
